Paper: PMC10834348
Source: Rummagene, which extracts columns of genes from supplementary tables. Genes are given as human symbols even where the study used another organism, and not in the table's order.

Column: JCSM-15-149-s003.docx-0-Upregulated_1
Genes (102): ADRA2C, AGMO, AJAP1, ANKRD1, BCO1, C1QTNF12, C8B, CACNG8, CALB2, CCDC89, CCL13, CCL2, CCL4L2, CDX1, CEP295NL, CFAP46, CFAP65, CFC1, CHIT1, CHRNA1, COX6B2, CRYBA2, CX3CR1, CXCL8, DCSTAMP, EGR2, FEV, FGF20, FSTL5, FTCD, GCKR, GSDMA, HLA-DRB5, HS3ST3A1, HSPA1B, IFIT1, IHO1, IL17RB, IRX2, ISG15, ISL1, KCNK16, KEL, LRFN2, LRRC15, LY6H, MAFA, MARCO, MEOX1, MMP11, MMP12, MMP23B, MYO18B, NETO1, NKD2, NKX2-5, NKX3-2, NOTUM, OLR1, OPRD1, OPRM1, PAEP, PCSK1N, PCSK2, PLPPR5, PRND, PROK2, PTPRT, RGS16, SCO2, SGIP1, SLC22A11, SLC22A16, SLC35D3, SLC5A12, SLC5A2, SLITRK5, SMTNL1, SOX11, SPATA21, SPATA31C2, SPIB, SSTR5, ST8SIA2, ST8SIA3, STRA6, STYXL2, SYT5, TKTL1, TMEM130, TMEM158, TNFSF18, TTBK1, TTR, TWIST1, UBE2QL1, UCN3, WASHC1, WNT2, YBX2, ZFP57, ZNF165

Column: JCSM-15-149-s003.docx-0-Upregulated_2
Genes (148): ABHD1, ADAMTSL2, AEBP1, ANGPTL2, ANTXR1, APCDD1, ARVCF, ATAD3B, ATG16L2, ATP6V0D2, ATP6V1C2, BCL2A1, C21orf58, C5orf46, CCNL2, CD300LF, CDK11A, CDKL2, CELF5, CFAP410, CISH, CLEC18A, CLN3, CNIH3, CNTN1, COL10A1, COL11A1, COL8A2, COMP, CORIN, CXCL14, DBP, DFFB, DKK3, DOP1B, DRC8, DTX3, EFCC1, EGFL6, ELFN1, ETV7, FAM43B, FLCN, FNDC10, FOXF2, FOXP4, GAL3ST4, GALK2, GDPD3, GLIS2, GLRB, GLTPD2, GUCA1B, H1-4, HK3, HOPX, HOXC6, HOXC9, HSD17B14, ICAM1, IGSF6, IL1B, IL23A, IL4I1, ISLR, ITGAM, ITGAX, KCNJ6, KDM6A, KLHDC7B, LAYN, LCNL1, MAN2C1, MAPK8IP2, MEGF6, MIB2, MICA, MIIP, MINAR1, MNMIP1, MSI1, MXRA8, MYH7B, NANOS1, NBL1, NCEH1, NCF2, NFKBIE, NOX4, OSCAR, OXT, PDE8B, PER3, PGF, PGR, PKDREJ, PLCH2, PLD6, PLPP4, PNMA6A, PNPLA7, PRELP, PRICKLE1, QPCT, RAB3IL1, RBFOX3, REEP2, RFX6, RGS11, RGS4, RND2, ROBO3, RRAD, RSAD2, SCG5, SHF, SIX3, SLC22A17, SLC47A1, SPACA6, SPATA17, SPHK1, STAT2, SUGCT, SYNDIG1, TBX3, TMDD1, TMEM200A, TMEM204, TMEM236, TMEM52B, TNF, TNFRSF11B, TNFRSF4, TNFRSF9, TOGARAM2, TRPM2, TRPV2, TSPYL5, U2AF1L4, UAP1L1, UBXN11, VAX2, VSNL1, WDR19, WNT4, ZNF571, ZNF577

Column: JCSM-15-149-s003.docx-0-Downregulated_1
Genes (132): ABLIM3, ACSM4, ADAMTS15, ADH6, ADPRHL1, AHNAK2, AKR1C1, ALDH1A2, AMIGO2, ANGPTL7, AQP3, ARHGAP23, ARL4D, ASPHD1, ATAD2, C22orf23, C8orf89, CA12, CACNG4, CADM2, CADM3, CCDC144A, CDH19, CEACAM6, CELSR1, CHRM3, CHST2, CHST6, CLEC18B, CNTNAP3, CNTNAP3B, COL4A3, CTSG, CYP4B1, DNAJB13, DNER, DTHD1, EDAR, EFNA5, EGFR, EMILIN3, ENDOU, ERMP1, ERVMER34-1, FAM246C, FGA, FIBCD1, FKBP5, FOSL1, FOXJ1, GFRA1, GINS4, GPR15, GPT2, HAS2, HGD, HP, HYAL1, ID1, INSC, IRX5, ITGB6, JPH1, KIF20A, KLHL30, KLK11, KLK7, KRT15, KRT7, LANCL3, LDB3, LRRN1, LUZP2, LYVE1, MAB21L3, MADCAM1, MALL, MAOA, MGST1, MMP10, MOGAT1, MTSS1, MYC, MYOCD, NRG1, PAX5, PCDHB8, PCP4L1, PDK4, PGM2L1, PLP1, PPL, PPP1R14C, PPP1R16B, PPP2R2C, PPP4R4, PRSS51, PSAT1, PTX3, RAET1G, S100A14, S1PR5, SCUBE1, SHISA3, SLC22A3, SLC7A1, SLC7A5, SLPI, SOX2, SOX7, STK32A, SYT8, SYT9, SYTL5, TCL1A, TFCP2L1, TMEM252, TMPRSS11E, TMT1B, TNC, TNNI2, TPSD1, TRHDE, TRPM6, UPK1B, UPK3B, VSTM2L, WFDC2, ZBTB16, ZDHHC11, ZNF536, ZPLD1

Column: JCSM-15-149-s003.docx-0-Downregulated_2
Genes (143): ACSL5, AFAP1L2, AKAP19, ALPL, ANK1, AP1S3, AVPI1, BCAN, BEGAIN, BIK, BMERB1, CARD11, CATSPERB, CCZ1, CDC25A, CHMP1B, CLN8, COBLL1, COL4A5, COL4A6, CPD, CRACR2A, CROT, CYB561D1, DDIT4, DNAJC12, DOCK9, DPY19L1, DTNB, DUSP7, ELOVL7, EPAS1, F3, FAIM, FAM241A, FAM53B, FAT2, FBXL18, FGD4, FGFRL1, FLACC1, FLG, FREM2, FSIP2, GALNT12, GALNT2, GAREM1, GFOD1, GSTP1, HAUS6, HIPK2, IL12RB2, IL18R1, IL33R, INPP4B, IRS2, ITGA6, ITPKC, JAG2, KCNJ14, KCNMB4, KYNU, L1CAM, LRP8, LYAR, LYPD5, MARS2, MAST4, MCIDAS, MGAT5, MID1, MPV17L, MPZL2, MYOM3, NAMPT, NIBAN1, NOMO1, NOMO2, NRG4, OSBP2, P2RX5, PANX2, PARP4, PDPK1, PFKP, PGM1, PILRB, PLA2G4A, PLCB1, PLTP, PRG4, PRKCA, PRR19, PRRG4, PSTPIP2, RAB38, RAB3D, RAPGEF3, RASA4, REPS2, RHOBTB2, RHOD, RIBC2, RMI1, RNF145, SDK2, SEMA3F, SERINC5, SERPINE1, SIX4, SLC23A2, SLC35C1, SLC35G2, SLC38A1, SLC7A11, SOWAHC, SOX10, SPTBN2, SPTSSA, SSH2, STEAP3, STON2, SYBU, SYTL1, TGM2, THRB, THSD7A, TKT, TMEM154, TMEM185B, TMEM245, TP73, TRAM1, TRIB1, TRIM66, TUBA4A, TWNK, UBN1, UHRF1, VLDLR, ZC3H12C, ZNF367, ZXDB

Column: JCSM-15-149-s001.docx-0-Upregulated_1
Genes (120): ADAMTSL5, ADAP1, AGMO, ANK1, ANKFN1, ANPEP, ANXA2, AQP6, ASPG, B3GALT5, BATF2, BCO1, BICDL2, CALB2, CCDC9B, CD55, CDC25C, CDH2, CDKN2A, CFAP45, CFAP73, CHAC1, CLDN4, COL22A1, CRIP1, CST2, CTAGE6, CYP4F12, CYP4F22, CYP4F3, CYSRT1, DISP2, DTX2, ECM1, EDAR, EFNA3, EPHA4, FBXW10B, GJB2, GJC2, GP6, GPA33, GRIN1, GRIN3B, H1-4, H2AC8, H2BC4, H3C6, H4C5, HLA-DQA2, IFI30, IGFBP2, IL1RN, IRX3, IRX5, KRT14, KRT17, KYNU, LAMC2, LGALS9B, LGR6, LRAT, MARCO, MFSD2A, MGAT3, MMP12, MROH6, MSLN, MT1E, NECTIN4, NFE2, NGEF, NOL3, NQO1, NT5DC4, P3H2, PCDHB13, PCP2, PDE6A, PGGHG, PKD2L1, PKM, PLAAT2, PLAT, POPDC3, PPP2R2C, PRSS27, RHBDL1, RIMBP3B, S100A8, S100A9, SCGB3A2, SCT, SEMA3B, SIX2, SLC2A14, SLC6A11, SLCO4A1, SMCO2, SMIM5, SMPD3, SNORC, SPDYE2B, SPTBN2, SSC4D, SUGCT, SULT2B1, TBX6, TCF24, TENT5B, TGFBI, TMEM191B, UBQLNL, ULBP2, UNC5A, VEGFC, VSTM2L, WASHC1, ZNF185, ZNF474

Column: JCSM-15-149-s001.docx-0-Upregulated_2
Genes (161): AAGAB, ABCA7, ACOT1, AK5, ALG1L2, ANXA3, AP4M1, ARHGEF4, ARPC1A, ARRDC1, ATF5, ATG4B, ATP5MF, BAIAP2, BCAR1, BCAT1, BCL2L1, BCL7C, BMP4, BRME1, BUD23, BUD31, C15orf62, C1orf53, CACNA1F, CACNB1, CASP9, CATSPERG, CCDC146, CCND1, CD82, CDKN2D, CEP170B, CFAP184, CGN, CHPF, CIB1, CLCF1, CLTB, COL13A1, COQ2, COXFA4L2, CTNNBIP1, CTSD, DPF1, DTYMK, DUSP14, EBPL, EDF1, EFNA4, EMP3, ENDOG, ENO1, EPHA2, EPS8L1, ERG28, EXTL1, EZR, FAH, FTSJ1, GDPD3, GDPGP1, GIPC1, GPC1, H2AC20, H2BC8, HPCAL1, HSD17B1, HSF4, IER5L, IFT22, IL11, KRT8, LGALS1, LOXL2, LRRC23, MAMDC4, MANEAL, MED11, MRPL2, MRPS6, MT-ND6, MT2A, MVD, MYO5C, MYOM3, NAPRT, NIBAN2, NOP10, NSDHL, OAZ3, OSGIN1, P4HA2, P4HB, PAK6, PCDHGB6, PCLAF, PCSK6, PDIA3, PDXP, PFDN2, PFKFB4, PHPT1, PORCN, POTEJ, PPDPF, PPP1R14B, PPP2R5B, PRRX2, PRSS16, PSORS1C1, RAB40C, RAMACL, RASAL1, RCCD1, RFC2, RMDN3, RNASET2, RPP40, RPS6KL1, RSPH9, RTN4R, S100A10, S100A11, S100A16, S100A6, SAMD10, SDC4, SEM1, SH3BGRL3, SLC35E4, SPINT1, SQOR, STC2, STYXL1, SYTL1, TCIRG1, TEDC1, TIMM17B, TMED3, TMEM187, TMIGD3, TNFRSF12A, TOB1, TRIM16, TRIP10, TUBB4B, UFSP1, ULBP3, VAMP8, VAX2, VIM, VKORC1, VPS9D1, WARS1, WDR54, WFIKKN1, ZCWPW1, ZFYVE19, ZNF487, ZNHIT2

Column: JCSM-15-149-s001.docx-0-Downregulated_1
Genes (131): ABCD2, ACKR5, ACSL6, ADRA1A, ANGPT1, ANK2, ANKRD29, ARL9, ASAH2, ATP1A2, BEND4, BHLHE22, BRINP1, CA3, CA8, CACNA1E, CACNA1G, CACNB4, CAMK4, CCL19, CCNP, CHRDL1, CHST2, CILP, CLGN, CNR1, COL14A1, COL19A1, COL25A1, COL4A3, CRISPLD1, CTSG, CXCL1, CYP26B1, CYP3A4, DCLK3, DGAT2, DHDH, DLG2, DUOX2, EBF2, EDNRB, ELANE, ENPP6, EPHX3, FAM131B, FAM13C, FAM163A, FAT2, FCER1A, FHL5, GIMAP5, GLDN, GP5, GPD1, GPR15, GPR174, HS3ST5, HSD17B13, IGSF10, IKZF3, IL17REL, IL33, ITGA8, ITK, KCNA2, KCNA3, KCND3, KCNG2, KIF6, KLHL41, KLRK1, LAX1, LPAR4, LRFN5, LRRC2, LRRC55, LRRN3, LYVE1, MALRD1, MAPK4, MSH4, MYO18B, NCR3LG1, NEGR1, NIBAN3, NLGN1, NMUR1, NNAT, NTRK2, OTOA, PCDHB8, PDZRN4, PLCD4, PLEKHH2, PRSS35, PTGDR, RASD1, RASGEF1A, RASL11A, RASL11B, RBM11, RGL4, RGS7BP, RIMS2, RNF182, RPS6KA6, SAMD5, SCN3A, SELENOP, SHISA3, SLC19A3, SLC30A10, SLC38A11, SLC8A3, SLFN14, SLIT3, SNAP25, TAFA2, TKTL1, TNIP3, TRIM17, TRIM55, UNC5D, VEGFD, VNN2, WDR17, WNT10B, ZNF208, ZNF724, ZNF831

Column: JCSM-15-149-s001.docx-0-Downregulated_2
Genes (180): ABCA10, ABCC4, ABCC9, ABHD3, ADAMTS1, ADAMTS9, ADGRL2, AFF3, AGAP2, AKAP6, AR, ARHGAP6, AVIL, B3GAT1, B4GALT6, BCL11B, BTG2, C3orf70, CACNA2D1, CASP12, CCDC188, CD160, CD302, CDC14A, CDC14C, CDKN1C, CDON, CEP85L, CGREF1, CLNK, CMYA5, COQ8A, CPEB3, CRISPLD2, CUBN, DCLK1, DNM3, EBF3, EPAS1, ERI1, ESR1, FAIM2, FAM162B, FAT4, FILIP1, FMO1, FOXO3B, FSD1L, GCNT1, GCSAM, GHR, GLCCI1, GNAT2, GPAM, GPC6, GPR75, GRAP2, GUCY1A1, GUCY1A2, GYPE, HAUS6, HYCC1, IGDCC4, IL18R1, IL6ST, IL7R, IPCEF1, ITGA9, ITPR1, ITSN1, JPH4, KAT2B, KCNA5, KCND1, KCNN3, KIF21B, KLHL33, KLRD1, LIMCH1, LIPE, LPL, LRRC8C, MAN1A1, MEGF11, MFHAS1, MICU3, MMP16, MMP21, NBEA, NFKBIZ, NIPSNAP3B, NKTR, NRK, NUGGC, OSBPL1A, OSR2, P2RX5, PAPLN, PCDH18, PCDHB7, PDE5A, PDE7A, PDE7B, PGAP1, PIK3R1, PLCB4, PPP1R12B, PRKN, PRTG, PRUNE2, PTPRM, PYGM, RAB30, RAB9B, RAVER2, RBPMS2, REV3L, RGS22, RGS5, RGS9, RHOBTB1, RNF150, RNF180, ROR1, RORB, RSPH4A, SASH1, SCARA3, SCHIP1, SETBP1, SHC4, SHPRH, SLAMF1, SLC1A7, SLC2A13, SLC2A4, SLC4A7, SLC9A9, SMAD9, SNURF, SPMIP4, SPON1, SRGAP3, STOM, SULT1C4, SVEP1, SYNE3, TACC1, TBC1D4, TG, THRB, TMEM150C, TMTC1, TNFSF14, TNKS, TNRC6C, TOX2, TRIL, TTC28, TTLL7, TXLNB, ZBTB10, ZBTB20, ZDBF2, ZFHX4, ZHX1, ZIK1, ZNF43, ZNF483, ZNF549, ZNF572, ZNF578, ZNF596, ZNF605, ZNF658, ZNF66, ZNF681, ZNF682, ZNF737, ZNF852
